Paper: PMC7486982
Source: Rummagene, which extracts columns of genes from supplementary tables. Genes are given as human symbols even where the study used another organism, and not in the table's order.

Column: v1.xml--Unnamed_0
Genes (5): GP6 GP2 GTPBP1 GP5 CD36
